Source: Rummagene, which extracts columns of genes from supplementary tables. Genes are given as human symbols even where the study used another organism, and not in the table's order.

Genes (10): APOB, ATXN7, SOD1, MYC, VEGFA, SNCA, ATXN1, ATXN3, HTT, BACE1
Column: gks797.nxml--Gene
Caption: We obtained RefSeq coding sequences for the 16 therapeutically relevant gene targets (**Table 1**)  Comparison of siRNA design toolsSNCASOD1RTP801TOR1aSCA3VEGFMYCBACE1KRT6aSCA1SCA7EGFR1BCR-AblSCA2HTTAPOBTotalAt least four siRNAs?

Paper: PMC3592398
